Paper: PMC3382881
Gene lists read by software from the paper's tables and supplementary files (Rummagene). Names were converted to human gene symbols, whatever the organism studied; row order is not kept.

Column: onci-1-448.nxml--Unnamed_1
Caption: while CCR2, CCR3, CCR4, and CCR5 were solely expressed on the CD56loCD16- NK cells (**Table 1**)  Table 1. Chemokine receptors tested on circulating NK cells by FACSReceptorCCR2CCR3CCR4CCR5CCR7CXCR1CXCR3
Genes (7): CCR2, CCR3, CCR4, CCR5, CCR7, CXCR1, CXCR3
